Gene lists read by software from the paper's tables and supplementary files (Rummagene). Names were converted to human gene symbols, whatever the organism studied; row order is not kept.

Genes (104): ABCB7, AIDA, ALCAM, ANKRD29, ANKZF1, ATG16L1, BAK1, BCL10, BLTP3B, BRK1, BYSL, C9, CENPV, CEP85, CKM, CRELD2, CRNKL1, CRTAP, CST3, CSTF2, CTBP2, CXCL8, DCAF13, DDX20, DFFA, DNAAF1, DOP1B, FGD3, FOXRED1, FTH1, GAL, GTF2H4, GTF3C5, GTPBP1, HBB, INTS6, IRAG2, ITGB1, JAK1, KATNAL2, KBTBD3, KIF11, LRCH1, LYZ, MAPK8IP3, MED23, MELTF, MMP14, MRPL48, MT-ND4, MTM1, NDRG1, NDUFS5, NFU1, NSDHL, NUCB1, NUP62, OARD1, OSBPL11, OXSM, PAK1, PITHD1, PPP4R2, PRCP, PRDM10, PRRC1, PSTPIP1, PTPN2, PYM1, QTRT2, RBBP6, RBM27, RBM42, RCSD1, RFTN1, RPRD1A, SAMM50, SDF4, SEC24D, SIRT2, SLC25A10, SNX1, SOD1, SPG7, SRA1, SRFBP1, SSU72, STK3, STXBP1, TAF7, THOC3, TNNI2, TRAF1, TRIM24, TRIP4, UBQLN4, UQCR10, USP3, VHL, VPS18, VTN, ZC3H18, ZCCHC3, ZRANB2
Column: 41590_2025_2280_MOESM4_ESM.xlsx-Table_S3-Unnamed_1

Paper: PMC12479363
